Paper: PMC4482623 (part 23 of 41)
Source: Rummagene, which extracts columns of genes from supplementary tables. Genes are given as human symbols even where the study used another organism, and not in the table's order.

Column: pone.0130743.s007.xls-Top_10-Unnamed_1
Genes (1616): AATF ABCF1 ACD ACIN1 ACLY ACTL6A ACTN1 ACTN4 ACTR5 ACTR8 ADAR ADD1 ADNP ADRB2 ADRM1 AFF1 AFF4 AHNAK AHR AICDA AIP AIRE AKAP8 AKAP8L AKT2 ALYREF ANAPC1 ANAPC13 ANAPC16 ANAPC4 ANAPC5 ANAPC7 ANKRD28 ANP32A ANP32B ANP32E ANXA1 APBB1 APEH APEX1 APLP2 APPL1 AQR AR ARID1A ARID1B ARID2 ARID4A ARIH2 ARNT ASF1A ASF1B ASH2L ATF2 ATF3 ATF4 ATF6 ATF7IP ATM ATN1 ATR ATRIP ATRX ATXN1 ATXN1L ATXN2 ATXN2L ATXN3 ATXN7 BABAM2 BACH1 BACH2 BAG1 BAG4 BANF1 BAP1 BARD1 BATF BATF2 BATF3 BAZ1A BAZ1B BCAS2 BCCIP BCL11A BCL11B BCL3 BCL6 BCLAF1 BCOR BECN1 BHLHE40 BIRC7 BLM BMAL1 BMI1 BOP1 BPTF BRCA1 BRCA2 BRCC3 BRD4 BRD7 BRD8 BRF2 BRIX1 BRMS1 BTG1 BUB3 BUD31 BYSL CA9 CABIN1 CACNA1A CACYBP CALCOCO2 CALM2 CALM3 CALR CAMK1 CAMKK2 CAND1 CAPN2 CARM1 CASK CAVIN1 CBFA2T2 CBFA2T3 CBLC CBX1 CBX2 CBX3 CBX4 CBX5 CBX6 CBX7 CBX8 CCAR2 CCDC85B CCNA1 CCNA2 CCNC CCND1 CCND2 CCND3 CCNE1 CCNH CCNT1 CD2AP CD2BP2 CDC16 CDC23 CDC25B CDC34 CDC40 CDC45 CDC5L CDC6 CDC7 CDC73 CDCA5 CDCA8 CDK11A CDK12 CDK13 CDK20 CDK2AP1 CDK6 CDK7 CDK8 CDK9 CDKN1C CDT1 CDYL CEBPB CEBPD CEBPE CEBPG CEBPZ CENPA CENPB CENPC CENPE CENPF CENPU CEP70 CFL1 CHAF1A CHAF1B CHCHD3 CHD1 CHD1L CHD3 CHD4 CHD7 CHD8 CHEK1 CHEK2 CHFR CHRAC1 CHTF18 CIB1 CIITA CIRBP CKS1B CLIC1 CLK2 CLK3 CLN3 CLOCK CLP1 CLSPN CNBP CNOT1 CNOT12 CNOT3 COIL COMMD1 COP1 COPG1 COPS2 COPS3 COPS4 COPS5 COPS6 COPS7A COPS7B COPS8 CPNE1 CPSF1 CPSF2 CPSF3 CPSF6 CPSF7 CRBN CREB1 CREB3 CREBBP CREM CRNKL1 CRY1 CSE1L CSNK1D CSTF2 CSTF3 CTBP1 CTBP2 CTCF CTDP1 CTNNBL1 CTNND1 CTR9 CUL3 CUL4B CUL7 CUX1 CWC15 CXXC1 DAB2 DAP3 DAXX DAZAP1 DAZAP2 DCAF1 DCAF7 DDB1 DDB2 DDIT3 DDX1 DDX17 DDX18 DDX20 DDX21 DDX23 DDX24 DDX3X DDX42 DDX46 DDX47 DDX5 DDX56 DEAF1 DEDD DEK DGCR8 DGKZ DHX15 DHX16 DHX36 DHX38 DHX8 DHX9 DIDO1 DIS3 DKC1 DLST DMAP1 DNAJB1 DNAJB11 DNAJB6 DNAJC7 DNAJC8 DNMT1 DNMT3A DNMT3B DNTTIP2 DOT1L DPF2 DPY30 DR1 DRAP1 DRG1 DST DTL DTNBP1 DTX3L DUSP1 DYRK1A DYRK1B DYRK2 E2F1 E2F2 E2F3 E2F4 E2F6 EBNA1BP2 ECPAS ECSIT EED EEF1A2 EFTUD2 EGFR EGLN1 EGLN2 EGLN3 EGR1 EHMT1 EHMT2 EIF3L EIF5A EIF6 ELAC2 ELF3 ELK1 ELL ELL2 ELOB ELOC ELP1 ELP2 EMD EP300 EP400 EPAS1 EPN1 ERBB2 ERBIN ERCC2 ERCC3 ERCC4 ERCC6 ERCC8 ERG ESR1 ESR2 ESRRA ESRRG ETS1 ETS2 ETV1 ETV6 EWSR1 EXO1 EXOSC10 EXOSC2 EXOSC4 EXOSC5 EXOSC6 EXOSC8 EXOSC9 EZH2 FAN1 FANCA FANCC FANCD2 FANCG FANCI FANCL FANCM FASLG FBL FBXO11 FBXO25 FBXO3 FBXO7 FBXW7 FEM1B FEN1 FHL1 FHL2 FHL3 FIP1L1 FKBP3 FKBP4 FKBP5 FLII FMR1 FOS FOSL1 FOXM1 FOXO1 FOXO3 FOXO4 FOXP3 FTSJ3 FUBP1 FUBP3 FUS FXR1 FYTTD1 GABPA GADD45A GADD45B GADD45G GADD45GIP1 GAR1 GATA1 GATA2 GATA3 GATA4 GATAD2A GATAD2B GEMIN4 GFI1 GFI1B GHR GINS4 GIT2 GLI1 GLI3 GMNN GNAI1 GNL3 GPKOW GPS1 GPS2 GRK5 GRWD1 GSTP1 GTF2A1 GTF2A1L GTF2B GTF2E1 GTF2E2 GTF2F1 GTF2F2 GTF2H1 GTF2H2 GTF2H4 GTF2I GTF3C1 GTF3C3 GTF3C4 GTF3C5 GTPBP4 GZMB H1-0 H1-1 H1-10 H1-2 H1-3 H1-4 H1-5 H2AC18 H2AC20 H2AC4 H2AX H2AZ1 H2AZ2 H2BC21 H2BC26 H2BC3 H3-3A H3-4 H3C1 H3C14 H3C15 H3C2 H3C6 H4C1 H4C11 H4C14 H4C16 H4C2 H4C5 H4C6 H4C9 HABP4 HADHA HAT1 HAX1 HBP1 HCFC1 HDAC10 HDAC11 HDAC2 HDAC3 HDAC7 HDAC9 HDGF HDLBP HECW2 HERC2 HERC5 HES1 HEXIM1 HEY2 HIC1 HIF1AN HINFP HINT1 HIPK2 HIPK3 HIRA HIRIP3 HIVEP1 HK1 HLTF HMG20B HMGA1 HMGA2 HMGB1 HMGB2 HMGN1 HNF1A HNF4A HNRNPA0 HNRNPA1 HNRNPA2B1 HNRNPA3 HNRNPAB HNRNPC HNRNPCL1 HNRNPDL HNRNPF HNRNPH1 HNRNPH2 HNRNPH3 HNRNPK HNRNPL HNRNPM HNRNPR HNRNPU HNRNPUL1 HNRNPUL2 HOXA1 HOXD4 HP1BP3 HSF1 HSF2 HSPA2 HSPA4 HSPA4L HSPA5 HSPA9 HSPB2 HSPH1 HTATSF1 HUS1 HUWE1 ID1 ID2 ID3 IGF2BP2 IGF2BP3 IK IKZF1 IKZF3 IKZF4 ILF2 ILF3 INCENP ING1 ING2 ING3 ING4 ING5 INO80 INO80B INO80C INO80D INO80E INTS1 INTS10 INTS11 INTS2 INTS3 INTS5 INTS6 INTS7 IPO11 IPO13 IPO4 IPO5 IPO7 IPO9 IQGAP1 IRF1 IRF2 IRF4 IRF5 IRF7 IRF8 IRF9 ITGB3BP JDP2 JMJD6 JUNB JUND KANSL1 KAT2A KAT2B KCTD5 KDM1A KDM2A KDM2B KDM4A KDM5A KDM5B KDM5C KDM6A KDR KEAP1 KHDRBS1 KHDRBS2 KHDRBS3 KHSRP KIT KLF1 KLF4 KLF5 KLF6 KMT2A KMT5A KPNA1 KPNA2 KPNA3 KPNA4 KPNA6 KPNB1 KRR1 KRT18 KRT8 L3MBTL1 L3MBTL2 LARP7 LAS1L LBR LDB1 LDOC1 LEF1 LEO1 LGALS1 LIG3 LIG4 LIMK1 LIN37 LIN54 LMNA LMNB1 LMO2 LMO4 LPP LPXN LRPPRC LSM2 LSM3 LSM4 LSM6 LSM7 LUC7L LUC7L2 LUC7L3 LYAR MACROH2A1 MAD1L1 MAD2L1 MAD2L2 MAF MAFB MAFF MAFG MAFK MAGEA11 MAP2 MAP2K2 MAP2K7 MAP3K2 MAPK10 MAPK12 MAPK6 MARCKS MARK2 MATR3 MAX MBD1 MBD2 MBD3 MBD4 MBIP MCC MCL1 MCM10 MCM2 MCM3 MCM3AP MCM4 MCM5 MCM6 MCM7 MCRS1 MDC1 MDFI MDM4 MDN1 MEAF6 MECOM MECP2 MED1 MED10 MED11 MED12 MED13 MED14 MED15 MED16 MED17 MED18 MED19 MED20 MED21 MED22 MED23 MED24 MED25 MED26 MED27 MED28 MED29 MED30 MED31 MED4 MED6 MED7 MED8 MED9 MEF2A MEF2C MEF2D MEN1 MGA MGMT MGRN1 MIB1 MIS12 MITF MKI67 MLH1 MLLT1 MLLT3 MMS19 MNAT1 MORF4L2 MPG MRE11 MRTO4 MSH2 MSH3 MSH6 MSL2 MSN MSX2 MTA1 MTA2 MTA3 MTDH MTREX MUC1 MVP MXD1 MYB MYBBP1A MYBL2 MYC MYCBP2 MYCN MYO1C MYOD1 MYOG NAA38 NACA NACC1 NAP1L1 NAP1L4 NASP NAT10 NBN NCAPD2 NCAPG NCBP1 NCOA1 NCOA2 NCOA3 NCOA6 NCOR1 NCOR2 NDN NEDD8 NEDD9 NEK6 NEK9 NELFB NELFCD NELFE NF1 NF2 NFATC1 NFATC2 NFE2 NFE2L2 NFIA NFRKB NFX1 NFYA NFYB NFYC NHERF2 NHP2 NIFK NIPBL NKAP NKRF NKX3-1 NLK NME1 NMI NOC2L NOL3 NOLC1 NONO NOP2 NOP56 NOP58 NPAT NPLOC4 NR0B1 NR0B2 NR1H2 NR1H3 NR1H4 NR1I2 NR2C1 NR2C2 NR2E3 NR2F1 NR2F2 NR3C1 NR3C2 NR4A1 NR5A1 NR5A2 NRBP1 NRF1 NRIP1 NSD2 NSD3 NSFL1C NSL1 NSMCE2 NSUN2 NTRK1 NUB1 NUBP2 NUCLEOLIN NUDT21 NUFIP2 NUMA1 NUMB NUP107 NUP133 NUP153 NUP155 NUP160 NUP188 NUP205 NUP50 NUP62 NUP85 NUP88 NUP93 NXF1 OAS3 OGT OLA1 P3H1 PA2G4 PABPC4 PABPN1 PAF1 PAPOLA PARK7 PARP1 PAWR PAX3 PAX6 PAXIP1 PBRM1 PBX1 PCBD1 PCBP1 PCBP2 PCGF1 PCGF2 PCGF3 PCGF5 PCGF6 PCLAF PCNA PDCD11 PDE4DIP PDGFRB PDS5A PDS5B PELO PELP1 PER1 PES1 PEX14 PEX19 PFN1 PGR PHB1 PHB2 PHC1 PHC2 PHC3 PHF1 PHF10 PHF5A PHF8 PHLPP1 PIAS1 PIAS2 PIAS3 PIAS4 PIM1 PIN1 PINX1 PKN1 PKN2 PKP2 PLK4 PLRG1 PLSCR1 PMS1 PMS2 PNKP PNN PNO1 POGZ POLA1 POLA2 POLD1 POLD3 POLE POLE3 POLH POLR1A POLR1B POLR1C POLR1D POLR1E POLR1G POLR2A POLR2B POLR2C POLR2D POLR2E POLR2F POLR2G POLR2H POLR2I POLR2J POLR2L POLR3A POLR3C POLR3D POLR3F POLR3H POP1 POT1 POU1F1 POU2F1 POU2F2 POU5F1 PPARA PPARD PPARG PPARGC1A PPARGC1B PPIA PPID PPIL1 PPM1G PPP1CB PPP1R10 PPP1R12A PPP1R8 PPP2R5A PPP2R5C PPP2R5D PPP4C PPP4R3A PPP6R1 PPP6R3 PQBP1 PRAME PRC1 PRDM1 PRKCB PRKDC PRMT1 PRMT5 PRMT6 PRNP PROX1 PRP4K PRPF19 PRPF3 PRPF31 PRPF38A PRPF4 PRPF40A PRPF6 PRPF8 PRSS23 PSEN1 PSIP1 PSMD9 PSMF1 PSPC1 PTBP1 PTBP2 PTGS2 PTMS PTPA PTPN14 PUF60 PURA PUS1 PWP1 PWP2 PYM1 QKI RACK1 RAD1 RAD17 RAD18 RAD23A RAD23B RAD50 RAD51 RAD52 RAD54B RAD54L2 RAD9A RAE1 RAG1 RAI1 RALY RANBP1 RANBP2 RANBP3 RANGAP1 RARA RARB RARG RASSF1 RB1 RB1CC1 RBBP4 RBBP5 RBBP6 RBBP7 RBBP8 RBFOX1 RBL1 RBL2 RBM10 RBM14 RBM15 RBM17 RBM23 RBM25 RBM28 RBM39 RBM4 RBM42 RBM5 RBM8A RBMS1 RBMX RBPJ RBPMS RCC1 RCHY1 RCOR1 RECQL4 RECQL5 REL RELB REST RFC1 RFC2 RFC3 RFC4 RFC5 RFWD3 RFX1 RHEB RHOXF2 RIF1 RING1 RLIM RNF10 RNF11 RNF111 RNF14 RNF146 RNF168 RNF2 RNF20 RNF4 RNF40 RNF7 RNF8 RNPS1 RO60 RORA RPA1 RPA2 RPA3 RPAP1 RPAP2 RPN2 RPP30 RPP38 RPRD1B RPS27L RPS6KA5 RPS6KA6 RRN3 RRP12 RRP1B RRP9 RRS1 RSL1D1 RTF1 RTN4 RUNX1 RUNX1T1 RUNX2 RUNX3 RUVBL1 RUVBL2 RXRA RXRB RXRG RYBP RYK S100A6 S100A7 S100A9 SAE1 SAFB SAFB2 SAMHD1 SAP130 SAP18 SAP25 SAP30 SAP30BP SARNP SART1 SART3 SATB1 SBDS SCMH1 SEC13 SEH1L SENP1 SENP2 SENP3 SERBP1 SERPINB9 SETD2 SETD7 SETDB1 SF1 SF3A1 SF3A2 SF3A3 SF3B1 SF3B2 SF3B3 SF3B4 SF3B5 SFPQ SGF29 SH3GLB2 SHMT1 SHOC2 SHPRH SIAH1 SIAH2 SIN3A SIN3B SIRT1 SIRT2 SIRT6 SIRT7 SKI SKIC8 SKIL SKP2 SLC25A10 SLU7 SMAD1 SMAD5 SMAD7 SMAD9 SMARCA1 SMARCA2 SMARCA4 SMARCA5 SMARCAD1 SMARCB1 SMARCC1 SMARCC2 SMARCD1 SMARCD2 SMARCD3 SMARCE1 SMC1A SMC2 SMC3 SMC4 SMN2 SMNDC1 SMU1 SMYD3 SNAI1 SNAP23 SND1 SNF8 SNIP1 SNRNP200 SNRNP40 SNRNP70 SNRPA SNRPA1 SNRPB SNRPB2 SNRPC SNRPD1 SNRPG SNRPN SNU13 SNW1 SNX6 SOD1 SON SORBS2 SORBS3 SP1 SP100 SP3 SPEN SPI1 SPOP SRA1 SRCAP SREBF1 SREBF2 SREK1 SRF SRP68 SRP72 SRPK1 SRPK2 SRRM1 SRRM2 SRRT SRSF1 SRSF10 SRSF11 SRSF2 SRSF3 SRSF4 SRSF5 SRSF6 SRSF7 SRSF9 SRY SS18 SS18L1 SSB SSRP1 SSU72 STAG1 STAG2 STAMBP STAT2 STAT5A STAT5B STAT6 STIP1 STK38 STN1 STRBP STRIP1 STRN3 SUB1 SUDS3 SUGP1 SUMO1 SUMO2 SUMO3 SUMO4 SUPT16H SUPT3H SUPT5H SUPT6H SUPT7L SUV39H1 SUV39H2 SUZ12 SVIL SYNCRIP SYNE1 SYVN1 TADA2A TADA3 TAF1 TAF10 TAF11 TAF12 TAF13 TAF15 TAF1A TAF1B TAF2 TAF3 TAF4 TAF5 TAF5L TAF6 TAF7 TAF8 TAF9 TAF9B TAL1 TARDBP TBL1X TBL1XR1 TBP TBPL1 TCEA1 TCEA2 TCEAL1 TCERG1 TCF12 TCF3 TCF4 TCF7L2 TCOF1 TDG TDP2 TELO2 TERF1 TERF2 TERF2IP TERT TFAP2A TFAP2C TFAP4 TFCP2 TFDP1 TFE3 TFPT TGFB1I1 TGIF1 THAP7 THOC1 THOC2 THOC3 THOC5 THOC6 THOC7 THRA THRAP3 THRB TIAL1 TIMELESS TIMM50 TINF2 TJP1 TLE1 TLE3 TLE5 TMPO TNFRSF1A TNFRSF1B TNIK TNIP1 TNK2 TNPO1 TNPO3 TOE1 TOLLIP TOP1 TOP2A TOP2B TOP3A TOPBP1 TOPORS TOR1AIP1 TOX4 TP53BP1 TP53BP2 TP53RK TP73 TPR TPRKB TPX2 TRA2A TRA2B TRADD TRAF4 TRIB3 TRIM21 TRIM23 TRIM24 TRIM25 TRIM27 TRIM28 TRIM32 TRIM33 TRIM35 TRIM41 TRIM5 TRIM55 TRIM63 TRIM8 TRIP12 TRIP13 TRIP4 TRIP6 TRRAP TSC22D1 TSC22D3 TSC22D4 TSG101 TSN TSNAX TSPYL2 TSR1 TTF2 TTN TWIST1 TXNL1 TXNRD1 U2AF1 U2AF2 UBA2 UBA5 UBASH3B UBB UBD UBE2A UBE2B UBE2E1 UBE2E3 UBE2I UBE2L3 UBE2S UBE2V2 UBE2W UBE3C UBE4B UBQLN1 UBQLN2 UBQLN4 UBR4 UBR5 UBTF UBXN1 UBXN6 UCHL1 UCHL3 UFM1 UHRF1 UHRF2 UIMC1 UNC45A UPF3B USF1 USP1 USP10 USP11 USP15 USP16 USP2 USP21 USP22 USP25 USP28 USP36 USP37 USP39 USP4 USP49 UTP14A UTRN VDR VPS36 VPS4B VPS72 WAPL WBP11 WBP4 WDHD1 WDR12 WDR18 WDR26 WDR33 WDR36 WDR4 WDR48 WDR5 WDR77 WDR82 WDR83 WEE1 WIZ WRN WRNIP1 WT1 WWOX WWP1 WWP2 XAB2 XBP1 XPA XPC XPO4 XPO5 XPO7 XPOT XRCC1 XRCC4 XRCC5 XRCC6 XRN2 YAF2 YBX1 YBX3 YEATS2 YEATS4 YLPM1 YTHDC1 YY1 YY1AP1 ZBTB16 ZBTB3 ZBTB7A ZBTB7B ZBTB9 ZC3H15 ZC3H18 ZC3HAV1 ZCCHC8 ZEB1 ZEB2 ZFR ZHX1 ZMYM2 ZMYM3 ZMYND11 ZMYND8 ZNF212 ZNF24 ZNF281 ZNF326 ZNF408 ZNF451 ZNF496 ZNF512B ZNF638 ZNF687 ZPR1 ZRANB2 ZSCAN1 ZWINT ZYX ZZZ3

Column: pone.0130743.s007.xls-Top_10-Unnamed_2
Genes (1616): A2M AATF ABCF1 ABRAXAS1 ACACA ACD ACIN1 ACTB ACTBL2 ACTG1 ACTL6A ACTN4 ACTR1A ACTR2 ADAR ADNP AEBP2 AGL AGO4 AHCTF1 AHNAK AHR AICDA AIRE AKAP8L AKT1 ALB ALDOA ALK ALYREF AMFR AMOT ANAPC1 ANAPC11 ANAPC16 ANAPC2 ANAPC4 ANAPC5 ANAPC7 ANKRD28 ANP32A ANP32B ANP32E ANXA1 AP2A2 AP2B1 APC APP AQR ARCN1 ARGLU1 ARHGEF5 ARID1A ARID1B ARID2 ARID3A ARID4A ARID4B ARID5B ARIH2 ARNT ARRB1 ARRB2 ASCC3 ASH2L ATAD2 ATF2 ATF3 ATF7IP ATN1 ATP5F1B ATP5F1C ATP5PB ATR ATRIP ATRX ATXN1 ATXN2L ATXN3 ATXN7 AUP1 AURKB AXL BABAM2 BACH1 BAG1 BANF1 BAP1 BARD1 BASP1 BAZ1A BAZ1B BAZ2A BCAS2 BCCIP BCL11A BCL11B BCL3 BCL6 BCLAF1 BCOR BCR BHLHE40 BIRC3 BLK BLM BLMH BLNK BMAL1 BMI1 BMPR1B BMS1 BMX BOP1 BPTF BRCA1 BRCC3 BRD4 BRD7 BRD8 BRF1 BRIX1 BRMS1 BRMS1L BTK BTRC BUB1 BUB3 BYSL CAMK1 CAND1 CANX CAPN1 CAPNS1 CAPZA1 CARM1 CASK CASP2 CASP8AP2 CASP9 CBL CBLB CBX1 CBX2 CBX3 CBX4 CBX5 CBX6 CBX8 CCAR1 CCAR2 CCNA2 CCND1 CCND3 CCNE1 CCNT1 CCT2 CCT3 CCT4 CCT5 CCT6A CCT7 CCT8 CD22 CD3E CD40 CD44 CD5 CD81 CDC23 CDC34 CDC5L CDC7 CDC73 CDCA8 CDK11A CDK12 CDK13 CDK20 CDK5 CDK6 CDK7 CDK8 CDK9 CDKN1A CDKN2A CDKN2AIP CDT1 CDYL CEBPB CEBPD CEBPZ CELF1 CENPA CENPB CENPU CFL1 CFLAR CHAF1A CHAF1B CHD1 CHD1L CHD2 CHD3 CHD4 CHD7 CHD8 CHEK2 CHFR CHRAC1 CHTF18 CIRBP CKS1B CLK3 CLOCK CLP1 CLSPN CLTC CNBP COIL COMMD1 COPB1 COPS2 COPS3 COPS4 COPS5 COPS6 COPS7A COPS7B COPS8 COPZ1 CPNE1 CPSF1 CPSF2 CPSF3 CPSF6 CPSF7 CREB1 CREBBP CRK CRNKL1 CRY1 CSE1L CSF1R CSF3R CSNK1A1 CSNK1E CSNK2A1 CSNK2A2 CSTF2 CTBP1 CTBP2 CTCF CTDP1 CTNNB1 CTNNBL1 CTNND1 CTR9 CTTN CUL1 CUL3 CUL4B CUL7 CUX1 CYC1 DAB2 DARS1 DAXX DAZAP1 DAZAP2 DCAF1 DCAF7 DCTN1 DCTN2 DDB1 DDB2 DDIT3 DDX1 DDX17 DDX18 DDX21 DDX23 DDX24 DDX27 DDX28 DDX3X DDX41 DDX42 DDX46 DDX47 DDX5 DDX50 DDX52 DDX56 DEK DFFB DHX15 DHX36 DHX38 DHX8 DIDO1 DIS3 DISC1 DKC1 DMAP1 DNAJB1 DNAJB6 DNAJC8 DNMT1 DNMT3A DNMT3B DNTTIP2 DPF2 DPY30 DSP DTL DTX3L DYNC1LI2 DYRK1A DYRK1B DYRK2 E2F1 E2F4 E2F6 EBNA1BP2 EDC4 EED EEF1A1 EEF1A2 EEF1B2 EEF2 EEF2K EFTUD2 EHMT1 EHMT2 EIF2AK2 EIF3C EIF3CL EIF3D EIF3K EIF3L EIF4A1 ELAC2 ELAVL1 ELK1 ELL ELOB ELOC ELP1 ENO1 EP300 EP400 EPAS1 EPHA2 EPN1 EPOR EPRS1 EPS8 ERBB3 ERBB4 ERCC3 ERCC6 ERCC8 ERG ERLIN2 ESR1 ESRRA ETS1 ETS2 ETV5 ETV6 EXO1 EXOSC10 EXOSC2 EXOSC4 EXOSC5 EXOSC6 EXOSC9 EZH2 F2 FADD FAF2 FANCA FANCD2 FANCI FAU FBL FBLN1 FBXO11 FBXO25 FBXO3 FBXO7 FCGR2A FEM1B FEN1 FGA FGB FGFR1 FGFR3 FGR FHL1 FIP1L1 FKBP3 FKBP5 FLNA FLNB FLNC FLT3 FLT4 FMR1 FN1 FOS FOSL1 FOXM1 FOXO1 FOXO3 FOXO4 FTSJ3 FUBP1 FUBP3 FUS FXR1 FYTTD1 FZR1 GAB2 GABARAPL2 GABPA GADD45A GAPDH GAR1 GATA1 GATAD2A GATAD2B GCM1 GEMIN4 GEMIN5 GFAP GLYR1 GMNN GNA12 GNAI3 GNB1 GNB2 GNL2 GNL3 GNL3L GORASP2 GPS1 GPS2 GRB10 GRB2 GRB7 GRK2 GRWD1 GSK3B GSN GSTP1 GTF2A1 GTF2B GTF2E1 GTF2E2 GTF2F1 GTF2F2 GTF2H1 GTF2H4 GTF2I GTF3C1 GTF3C3 GTF3C4 GTF3C5 GTPBP4 H1-1 H1-10 H1-2 H1-3 H1-4 H1-5 H2AC11 H2AC13 H2AC14 H2AC15 H2AC16 H2AC17 H2AC18 H2AC20 H2AC21 H2AC4 H2AC7 H2AC8 H2AX H2AZ1 H2AZ2 H2BC13 H2BC21 H2BC26 H2BC3 H3-3A H3-4 H3C1 H4C11 H4C12 H4C13 H4C14 H4C15 H4C2 H4C3 H4C4 H4C5 H4C6 H4C8 H4C9 HAT1 HBA1 HBA2 HBP1 HCFC1 HDAC1 HDAC11 HDAC2 HDAC6 HDAC7 HDAC8 HDAC9 HDLBP HEATR1 HECW2 HELLS HELZ HERPUD1 HES1 HEXIM1 HIC1 HIF1A HIF1AN HINT1 HIPK2 HIPK3 HLTF HMGA1 HMGA2 HMGB2 HMGCR HMGN1 HNF4A HNRNPA0 HNRNPA2B1 HNRNPA3 HNRNPAB HNRNPC HNRNPCL1 HNRNPD HNRNPDL HNRNPF HNRNPH3 HNRNPL HNRNPM HNRNPR HNRNPU HNRNPUL1 HNRNPUL2 HP1BP3 HSF1 HSF2 HSP90AA1 HSP90B1 HSPA1A HSPA1L HSPA4 HSPA5 HSPA8 HSPB1 HTATSF1 HUWE1 ICAM1 ID2 IFT54 IGF1R IGF2BP3 IGSF8 IKZF1 IKZF2 IL2RB IL6ST ILF2 ILF3 ILK IMMT ING1 ING2 ING3 INO80C INSIG1 INSIG2 INTS1 INTS3 IPO11 IPO4 IPO5 IPO9 IQCB1 IQGAP1 IRF1 IRF2 IRF2BP2 IRF3 IRF5 IRF8 IRS1 IRS2 IRS4 ISG15 ITGA4 ITGB1 ITGB3 ITSN1 IWS1 JMJD6 JUN JUNB JUND KAT5 KCNA5 KCTD10 KCTD5 KDM1A KDM2A KDM2B KDM3B KDM4A KDM5A KDM5B KDM5C KHDRBS1 KHDRBS2 KHDRBS3 KHSRP KIT KLF1 KLF11 KLF4 KLF5 KMT2A KMT5A KPNA1 KPNA2 KPNA3 KPNA4 KPNA6 KPNB1 KRR1 KRT10 L3MBTL1 LACRT LARP7 LAS1L LAT LATS2 LBR LCK LEF1 LEO1 LGALS1 LGALS7 LIG3 LIG4 LIN37 LIN54 LMNB2 LMO2 LPP LRPPRC LSM1 LSM2 LSM4 LUC7L LUC7L2 LUC7L3 LYAR MACROH2A1 MAFG MAFK MAGEA11 MAP1B MAPK13 MAPK6 MAPK9 MAPT MATR3 MAX MBD1 MBD3 MBD4 MBIP MBP MCM2 MCM4 MCM5 MCM6 MCM7 MCRS1 MDC1 MDM2 MDM4 MDN1 MEAF6 MECP2 MED1 MED10 MED12 MED13 MED14 MED16 MED17 MED18 MED20 MED21 MED23 MED24 MED25 MED26 MED28 MED29 MED4 MED6 MED7 MED9 MEF2A MEF2C MEF2D MEN1 MET MGA MGMT MIB1 MKI67 MKNK2 MLH1 MNAT1 MORF4L2 MPG MPHOSPH10 MRE11 MRPL1 MRPL10 MRPL11 MRPL12 MRPL13 MRPL14 MRPL15 MRPL16 MRPL17 MRPL19 MRPL2 MRPL23 MRPL24 MRPL28 MRPL3 MRPL32 MRPL37 MRPL38 MRPL39 MRPL4 MRPL40 MRPL41 MRPL42 MRPL44 MRPL45 MRPL50 MRPL51 MRPL52 MRPL55 MRPL58 MRPL9 MRPS10 MRPS14 MRPS18B MRPS22 MRPS26 MRPS27 MRPS28 MRPS35 MRPS5 MRPS7 MRPS9 MRTO4 MSH2 MSH6 MSN MTA1 MTA2 MTA3 MTREX MYB MYBBP1A MYC MYCN MYEF2 MYH10 MYH9 MYOC MYOD1 NAA38 NACA NACC1 NAP1L1 NAP1L4 NASP NAT10 NBN NCAPD2 NCBP1 NCOA1 NCOA2 NCOA3 NCOA6 NCOR1 NCOR2 NDC80 NDEL1 NDUFA12 NDUFA2 NDUFA9 NDUFB5 NDUFB9 NDUFS1 NDUFS2 NDUFS3 NDUFS8 NDUFV1 NECAP2 NEDD4 NEDD8 NELFB NELFCD NF1 NFKB1 NFKB2 NFKBIA NFRKB NFX1 NFYA NFYB NFYC NHP2 NIFK NIPBL NKRF NLK NMI NOC2L NOL6 NOL9 NOLC1 NONO NOP14 NOP2 NOP56 NOP58 NOTCH1 NPAT NPLOC4 NPM1 NR0B2 NR1H3 NR1H4 NR1I2 NR2C1 NR2F1 NR3C1 NR3C2 NR4A1 NR5A1 NRF1 NRIP1 NSD2 NSMCE2 NTRK3 NUB1 NUCLEOLIN NUDT1 NUFIP2 NUP107 NUP133 NUP153 NUP155 NUP160 NUP188 NUP205 NUP214 NUP50 NUP88 NUP93 NUP98 NXF1 OLA1 OS9 OXA1L P4HB PA2G4 PABPC4 PABPN1 PAF1 PAFAH1B1 PAG1 PAN2 PAPOLA PARN PARP1 PAWR PAXIP1 PBRM1 PBX1 PCBD1 PCBP1 PCBP2 PCGF1 PCGF2 PCGF3 PCGF6 PCK1 PDCD11 PDCD4 PDCD5 PDCD6IP PDE4D PDGFRA PDGFRB PDIA3 PDS5A PDS5B PDXK PELO PELP1 PER1 PES1 PEX5 PGR PHAX PHB1 PHC2 PHF1 PHF10 PHF5A PHF6 PHF8 PHIP PHKG2 PIAS1 PIAS2 PIAS3 PIAS4 PIK3CA PIK3CB PIK3R1 PIN1 PKM PKN2 PLAGL1 PLAT PLCG1 PLCG2 PLEC PLG PLK1 PLK4 PLRG1 PMS1 PMS2 PNKP PNO1 POGZ POLA1 POLD1 POLD3 POLE POLR1A POLR1C POLR2A POLR2B POLR2D POLR2E POLR2G POLR2H POLR2J POP1 POT1 POU2F1 PPAN PPARG PPARGC1A PPIA PPIE PPIL1 PPM1G PPP1CA PPP1CB PPP1CC PPP1R10 PPP1R8 PPP2CA PPP2CB PPP2R2B PPP2R5C PPP2R5D PPP4C PPP5C PPP6R1 PPP6R3 PRAME PRKAA1 PRKACB PRKCB PRKCQ PRKDC PRKN PRMT1 PRMT5 PRP4K PRPF19 PRPF3 PRPF31 PRPF38A PRPF39 PRPF4 PRPF40A PRPF6 PRPF8 PSEN1 PSIP1 PSMD4 PSPC1 PTBP1 PTBP2 PTK2B PTK6 PTPA PTPRJ PTTG1 PUF60 PUM3 PURA PURB PWP1 PWP2 PXN PYM1 QKI RAB3A RAB8B RACK1 RAD18 RAD23A RAD23B RAD50 RAD51 RAD54B RAD54L2 RAD9A RAI1 RALY RAN RANBP1 RANBP2 RANBP3 RAP1B RARA RASA1 RAVER1 RB1CC1 RBBP4 RBBP5 RBBP6 RBBP7 RBBP8 RBL1 RBL2 RBM10 RBM14 RBM15 RBM17 RBM23 RBM25 RBM3 RBM4 RBM42 RBM4B RBM8A RBMXL2 RBX1 RCBTB1 RCC1 RCHY1 RCOR1 RCOR3 RECQL5 RELA RELB REST RFC1 RFC2 RFC3 RFC4 RFC5 RGS16 RIF1 RING1 RIPK1 RLIM RNF10 RNF111 RNF14 RNF146 RNF168 RNF2 RNF20 RNF4 RNF7 RNF8 RNMT RNPS1 RORA RPA2 RPA3 RPAP1 RPL10A RPL10L RPL11 RPL12 RPL13 RPL14 RPL15 RPL17 RPL18 RPL18A RPL19 RPL21 RPL22 RPL23 RPL23A RPL24 RPL26 RPL27 RPL27A RPL28 RPL29 RPL3 RPL30 RPL31 RPL32 RPL35 RPL36 RPL36A RPL37A RPL38 RPL4 RPL5 RPL6 RPL7 RPL7A RPL8 RPL9 RPLP0 RPLP1 RPLP2 RPN1 RPP30 RPRD1A RPRD2 RPS10 RPS11 RPS12 RPS13 RPS15 RPS15A RPS16 RPS17 RPS18 RPS19 RPS2 RPS20 RPS21 RPS23 RPS24 RPS25 RPS26 RPS27 RPS27L RPS28 RPS29 RPS3 RPS3A RPS4X RPS5 RPS6 RPS6KA1 RPS6KA5 RPS8 RPS9 RPSA RREB1 RRN3 RRP12 RRP1B RRS1 RSF1 RSL1D1 RTF1 RUNX1 RUNX1T1 RUNX2 RUNX3 RUVBL1 RUVBL2 RXRA RXRB RYBP SAE1 SAFB SAFB2 SAMHD1 SAP130 SAP18 SAP30 SARNP SART3 SATB1 SCRIB SDHA SDHB SEC24C SEC61A1 SEH1L SEL1L SELENOS SENP1 SENP3 SETD2 SETD7 SETDB1 SF1 SF3A1 SF3A2 SF3A3 SF3B1 SF3B2 SF3B3 SF3B4 SFPQ SH2B2 SHB SHC1 SHMT1 SIN3A SIN3B SIRT1 SIRT6 SIRT7 SKAP1 SKAP2 SKI SKIC8 SKIL SKP1 SKP2 SLC25A3 SLTM SLU7 SMAD1 SMAD2 SMAD3 SMAD4 SMAD5 SMAD9 SMARCA1 SMARCA2 SMARCA4 SMARCA5 SMARCAD1 SMARCB1 SMARCC1 SMARCC2 SMARCD1 SMARCD2 SMARCD3 SMARCE1 SMC1A SMC2 SMC4 SMCHD1 SMN1 SMN2 SMNDC1 SMU1 SMURF1 SMYD3 SNAI1 SNCA SND1 SNIP1 SNRNP200 SNRNP40 SNRNP70 SNRPA SNRPA1 SNRPB SNRPB2 SNRPC SNRPD1 SNRPD2 SNRPD3 SNRPE SNRPF SNRPG SNRPN SNU13 SNW1 SON SOS1 SOX2 SOX6 SP1 SP100 SP3 SPEN SPOP SPRY1 SPRY2 SPTAN1 SPTBN1 SRA1 SRCAP SREK1 SRF SRP14 SRPK1 SRPK2 SRRM1 SRRM2 SRRT SRSF1 SRSF10 SRSF11 SRSF2 SRSF3 SRSF4 SRSF5 SRSF6 SRSF7 SRSF8 SRSF9 SSB SSBP1 SSRP1 STAG1 STAG2 STAT1 STAT2 STAT3 STAT5A STAT6 STK25 STK3 STK4 STRBP STRN SUB1 SUMO1 SUMO2 SUMO3 SUMO4 SUPT16H SUPT5H SUPT6H SUV39H1 SUZ12 SVIL SVIP SYK SYMPK SYVN1 TADA2A TAF1 TAF10 TAF15 TAF1A TAF1B TAF2 TAF5L TAF6 TAF7 TAF9 TAL1 TARDBP TARS1 TBL3 TBP TCEA1 TCERG1 TCF12 TCF3 TCF4 TCF7L2 TCOF1 TDG TDP2 TEC TELO2 TERF1 TERF2 TERF2IP TERT TFAP2C TFAP4 TFCP2 TFDP1 TGFBR1 TGFBR2 TGM2 THOC1 THOC2 THOC6 THRA THRAP3 THRB TIA1 TIAL1 TIMELESS TINF2 TIRAP TLE1 TLN1 TMPO TNFRSF10B TNIP1 TNPO1 TOE1 TOMM40 TOP1 TOP2A TOP2B TOPORS TP53BP1 TP53BP2 TP53RK TP63 TP73 TPR TRA2A TRA2B TRAF2 TRERF1 TRIM21 TRIM23 TRIM24 TRIM25 TRIM27 TRIM28 TRIM33 TRIM5 TRIM55 TRIP12 TRIP13 TRIP4 TRRAP TSC1 TSC22D1 TSC22D3 TSR1 TUBA1A TUBA1B TUBA1C TUBB TUBB2A TUBG1 TUFM TUT4 TXNL1 TXNRD1 U2AF1 U2AF2 UBA2 UBA5 UBASH3B UBC UBD UBE2A UBE2B UBE2C UBE2D1 UBE2E1 UBE2E3 UBE2I UBE2J1 UBE2L3 UBE2N UBE2W UBE3A UBE3C UBE4B UBL4A UBQLN1 UBQLN2 UBR5 UBTF UBXN1 UBXN4 UCHL3 UFD1 UFM1 UHRF1 UHRF2 UIMC1 UNC45A UPF1 UPF3B UQCRC1 USF1 USP1 USP11 USP15 USP21 USP25 USP28 USP37 USP39 USP4 USP7 UTP14A UTP18 UTP20 UVRAG VAV1 VAV2 VAV3 VCAM1 VCL VCP VDAC1 VDR VHL VIM VPS11 VPS16 VPS18 VPS33A VPS33B WAPL WBP4 WDHD1 WDR12 WDR18 WDR26 WDR33 WDR36 WDR43 WDR48 WDR5 WDR82 WEE1 WIZ WRN WRNIP1 WWOX WWP2 XAB2 XBP1 XIAP XPC XPO1 XPO5 XPO7 XPOT XRCC1 XRCC4 XRCC5 XRCC6 XRN2 YAF2 YAP1 YARS1 YBX3 YEATS4 YLPM1 YTHDC1 YWHAG YWHAH YWHAQ YWHAZ YY1 YY1AP1 ZAP70 ZBTB16 ZBTB2 ZBTB33 ZBTB7A ZBTB7B ZC3H14 ZC3H18 ZCCHC7 ZCCHC8 ZEB2 ZFP91 ZFR ZHX1 ZMYM2 ZMYM3 ZMYND8 ZNF148 ZNF24 ZNF281 ZNF326 ZNF451 ZNF638 ZNF687 ZRANB2 ZWINT

Column: pone.0130743.s007.xls-Top_10-Unnamed_3
Genes (1616): AATF ABCF1 ABL1 ABRAXAS1 ACD ACIN1 ACLY ACTB ACTL6A ACTN1 ACTN4 ADAR ADNP ADRB2 ADRM1 AEBP2 AGL AGO2 AHCTF1 AHNAK AHR AICDA AIFM1 AIMP1 AIMP2 AIRE AKAP8 AKAP8L AKT1 AKT2 ALYREF ANAPC1 ANAPC16 ANAPC2 ANAPC4 ANAPC5 ANAPC7 ANP32A ANP32B ANP32E ANXA1 ANXA7 APBB1 APC APEX1 APPL1 AQR AR ARID1A ARID1B ARID3A ARID4A ARID5B ARIH2 ARNT ARRB1 ARRB2 ASCC3 ASH2L ASPM ATAD2 ATF2 ATF3 ATF4 ATF7IP ATM ATN1 ATR ATRIP ATRX ATXN1 ATXN2 ATXN2L ATXN3 ATXN7 AURKA AURKB AXIN1 BABAM2 BACH1 BAG1 BAG4 BANF1 BAP1 BARD1 BASP1 BAX BAZ1A BAZ1B BAZ2A BCAS2 BCCIP BCL10 BCL11A BCL11B BCL2 BCL2L1 BCL3 BCL6 BCLAF1 BCOR BHLHE40 BIRC2 BIRC3 BIRC5 BLM BMAL1 BMI1 BMS1 BOP1 BPTF BRAF BRCA1 BRCA2 BRCC3 BRD4 BRD7 BRD8 BRF1 BRIX1 BRMS1 BTK BTRC BUB1 BUB1B BUB3 BYSL C1QBP CAD CALCOCO2 CALM1 CALM3 CALR CAMK1 CAMK2A CAND1 CARM1 CASK CASP2 CASP3 CASP7 CASP8 CASP8AP2 CASP9 CAVIN1 CBL CBX1 CBX2 CBX3 CBX4 CBX5 CBX6 CBX8 CCAR1 CCAR2 CCNA1 CCNA2 CCNB1 CCND1 CCND3 CCNE1 CCNT1 CCT2 CCT4 CCT5 CD2AP CDC16 CDC20 CDC23 CDC25A CDC25B CDC25C CDC27 CDC34 CDC45 CDC5L CDC6 CDC7 CDC73 CDCA8 CDK1 CDK11A CDK12 CDK13 CDK2 CDK20 CDK4 CDK5 CDK6 CDK7 CDK8 CDK9 CDKN1A CDKN1B CDKN2A CDKN2AIP CDT1 CDYL CEBPB CEBPD CEBPZ CENPA CENPB CENPF CENPU CFL1 CHAF1A CHCHD3 CHD1 CHD1L CHD2 CHD3 CHD4 CHD7 CHD8 CHEK1 CHEK2 CHFR CHRAC1 CHTF18 CHUK CIRBP CKS1B CLK3 CLN3 CLNS1A CLOCK CLSPN CLU CNBP COIL COMMD1 COP1 COPG1 COPS2 COPS3 COPS4 COPS5 COPS6 COPS7A COPS7B COPS8 CPNE1 CPS1 CPSF1 CPSF2 CPSF3 CPSF6 CPSF7 CREB1 CREBBP CRK CRNKL1 CRYAB CSE1L CSNK1A1 CSNK1D CSNK1E CSNK2A1 CSNK2A2 CSNK2B CSTF2 CTBP1 CTBP2 CTCF CTDP1 CTNNB1 CTNNBL1 CTNND1 CTR9 CUL1 CUL2 CUL3 CUL4B CUL5 CUL7 CUX1 CYCS DAB2 DAP3 DAXX DAZAP1 DAZAP2 DCAF1 DCAF7 DDB1 DDB2 DDIT3 DDX1 DDX17 DDX18 DDX20 DDX21 DDX23 DDX24 DDX27 DDX3X DDX41 DDX42 DDX46 DDX47 DDX5 DDX50 DDX52 DDX56 DEK DFFB DHX15 DHX36 DHX38 DHX8 DHX9 DIDO1 DIS3 DKC1 DMAP1 DNAJA3 DNAJB1 DNAJB11 DNAJB6 DNAJC7 DNAJC8 DNMT1 DNMT3A DNMT3B DNTTIP2 DPF2 DPY30 DRG1 DST DTL DTX3L DVL2 DYNLL1 DYRK1A DYRK1B DYRK2 E2F1 E2F4 E2F6 EBNA1BP2 ECPAS ECT2 EDC4 EED EEF1A1 EEF1A2 EEF1D EEF1G EFTUD2 EGFR EHMT1 EHMT2 EIF2AK2 EIF2S1 EIF3A EIF3E EIF3G EIF3K EIF3L EIF4A3 EIF5A EIF6 ELAVL1 ELF3 ELK1 ELL ELOB ELOC ELP1 EMD ENO1 EP300 EP400 EPAS1 ERBB2 ERBB4 ERBIN ERCC2 ERCC3 ERCC6 ERCC8 ERG ESR1 ESR2 ESRRA ETS1 ETS2 ETV5 ETV6 EWSR1 EXO1 EXOSC10 EXOSC2 EXOSC5 EXOSC6 EXOSC9 EZH2 EZR FAF1 FANCA FANCC FANCD2 FANCI FAS FBL FBXO11 FBXO25 FBXO3 FBXO5 FBXO7 FBXW11 FBXW7 FEM1B FEN1 FHL1 FHL2 FIP1L1 FKBP3 FKBP4 FKBP5 FLII FLNA FMR1 FOS FOSL1 FOXM1 FOXO1 FOXO3 FOXO4 FTSJ3 FUBP1 FUBP3 FUS FXR1 FYN FYTTD1 FZR1 G3BP1 GABPA GADD45A GAPDH GAR1 GATA1 GATAD2A GATAD2B GCM1 GEMIN4 GEMIN5 GLYR1 GMNN GNAI2 GNL2 GNL3 GPS1 GPS2 GRB2 GRK5 GRWD1 GSK3B GSTP1 GTF2A1 GTF2B GTF2E1 GTF2E2 GTF2F1 GTF2F2 GTF2H1 GTF2H4 GTF2I GTF3C1 GTF3C3 GTF3C4 GTF3C5 GTPBP4 H1-0 H1-1 H1-10 H1-2 H1-3 H1-4 H1-5 H2AC11 H2AC13 H2AC14 H2AC15 H2AC16 H2AC17 H2AC18 H2AC20 H2AC21 H2AC4 H2AC8 H2AX H2AZ1 H2AZ2 H2BC13 H2BC21 H2BC26 H2BC3 H3-3A H3-4 H3C1 H3C14 H3C6 H4C1 H4C11 H4C12 H4C13 H4C14 H4C15 H4C16 H4C2 H4C3 H4C4 H4C5 H4C6 H4C8 H4C9 HADHA HAT1 HBP1 HCFC1 HDAC1 HDAC11 HDAC2 HDAC3 HDAC4 HDAC5 HDAC6 HDAC7 HDAC8 HDAC9 HDGF HDLBP HEATR1 HECW2 HELLS HELZ HERC2 HES1 HEXIM1 HIC1 HIF1A HIF1AN HIPK2 HIPK3 HLTF HMGA1 HMGA2 HMGB1 HMGB2 HNF4A HNRNPA0 HNRNPA1 HNRNPA2B1 HNRNPA3 HNRNPAB HNRNPC HNRNPCL1 HNRNPD HNRNPDL HNRNPF HNRNPH1 HNRNPH2 HNRNPH3 HNRNPK HNRNPL HNRNPM HNRNPR HNRNPU HNRNPUL1 HNRNPUL2 HP1BP3 HRAS HSF1 HSF2 HSPA1A HSPA1B HSPA2 HSPA4 HSPA5 HSPA8 HSPA9 HSPB1 HSPH1 HTATSF1 HTRA2 HTT HUWE1 IARS1 ID2 IGF2BP1 IGF2BP2 IGF2BP3 IK IKBKB IKBKE IKBKG IKZF1 IKZF2 ILF2 ILF3 IMPDH2 ING1 ING2 ING3 INTS1 INTS3 INTS6 IPO11 IPO4 IPO5 IPO7 IPO9 IQGAP1 IRAK1 IRF1 IRF2 IRF3 IRF5 IRF7 IRF8 IRS1 ITCH JAK1 JAK2 JMJD6 JUN JUNB JUND JUP KARS1 KAT2A KAT2B KAT5 KCTD10 KCTD5 KDM1A KDM2B KDM4A KDM5A KDM5B KDM5C KEAP1 KHDRBS1 KHDRBS2 KHDRBS3 KHSRP KIF23 KIF4A KLF1 KLF4 KLF5 KMT2A KMT5A KPNA1 KPNA2 KPNA3 KPNA4 KPNA6 KPNB1 KRR1 KRT14 KRT18 KRT8 L3MBTL1 LARP7 LAS1L LATS2 LBR LEF1 LEO1 LGALS1 LIG3 LIG4 LIMK1 LMNA LMNB1 LMNB2 LPP LRPPRC LRRC59 LSM1 LSM2 LSM4 LUC7L LUC7L2 LUC7L3 LYAR LYN MACROH2A1 MAD2L1 MAFG MAFK MAGEA11 MAGOH MALT1 MAP2 MAP2K1 MAP2K7 MAP3K7 MAPK1 MAPK10 MAPK14 MAPK3 MAPK6 MAPK7 MAPK8 MAPK9 MAPT MARCKS MATR3 MAX MBD1 MBD3 MBD4 MCL1 MCM2 MCM3 MCM4 MCM5 MCM6 MCM7 MCRS1 MDC1 MDH2 MDM2 MDM4 MDN1 MEAF6 MECP2 MED1 MED10 MED12 MED13 MED14 MED15 MED16 MED17 MED20 MED21 MED23 MED24 MED25 MED26 MED28 MED29 MED4 MED6 MED7 MED9 MEF2A MEF2C MEF2D MEN1 MGA MGMT MKI67 MKNK2 MLH1 MMS19 MNAT1 MORF4L2 MPG MRE11 MRPL19 MRPS15 MRPS23 MRTO4 MSH2 MSH6 MSN MTA1 MTA2 MTA3 MTDH MTOR MTREX MYB MYBBP1A MYC MYCBP2 MYCN MYEF2 MYH9 MYO1C MYOD1 NAA38 NACA NACC1 NAP1L1 NAP1L4 NASP NAT10 NBN NCAPG NCBP1 NCOA1 NCOA2 NCOA3 NCOA6 NCOR1 NCOR2 NDC80 NDRG1 NEDD4 NEDD4L NEDD8 NEK2 NELFB NELFCD NF1 NFE2L2 NFKB1 NFKB2 NFKBIA NFRKB NFX1 NFYA NFYB NFYC NHP2 NIFK NIPBL NKRF NLK NME2 NMI NOC2L NOL6 NOL9 NOLC1 NONO NOP14 NOP2 NOP56 NOP58 NOS2 NOTCH1 NPAT NPEPPS NPLOC4 NPM1 NR0B2 NR1H3 NR1H4 NR1I2 NR2C1 NR3C1 NR3C2 NR4A1 NR5A1 NRF1 NRIP1 NSD2 NSFL1C NSMCE2 NSUN2 NUB1 NUCLEOLIN NUDT1 NUDT21 NUFIP2 NUMA1 NUP107 NUP133 NUP153 NUP155 NUP188 NUP205 NUP214 NUP50 NUP62 NUP88 NUP93 NUP98 NXF1 OGT P3H1 PA2G4 PABPC1 PABPC4 PABPN1 PAF1 PAK1 PAK2 PAN2 PAPOLA PARK7 PARN PARP1 PAWR PAXIP1 PBRM1 PBX1 PCBD1 PCBP1 PCBP2 PCGF1 PCGF2 PCGF3 PCGF6 PCNA PDCD11 PDCD4 PDE4DIP PDS5A PDS5B PDXK PELO PELP1 PER1 PES1 PFDN5 PFN1 PGR PGRMC1 PHAX PHB1 PHB2 PHC2 PHF1 PHF10 PHF5A PHF8 PIAS1 PIAS2 PIAS3 PIAS4 PIM1 PIN1 PKM PKP2 PLCG1 PLK1 PLRG1 PLSCR1 PML PMS1 PMS2 PNKP PNN PNO1 POGZ POLA1 POLD1 POLD3 POLE POLR1A POLR1C POLR2A POLR2B POLR2C POLR2D POLR2E POLR2G POLR2H POLR2J POMP POP1 POT1 POU2F1 POU5F1 PPARG PPARGC1A PPIA PPID PPIL1 PPM1G PPP1CA PPP1CB PPP1CC PPP1R10 PPP1R12A PPP1R8 PPP2CA PPP2CB PPP2R1A PPP4C PPP5C PPP6R1 PPP6R3 PRAME PRC1 PRDX1 PRKAA1 PRKACA PRKACB PRKCA PRKCB PRKCD PRKCE PRKCI PRKCZ PRKD1 PRKDC PRKN PRMT1 PRMT5 PRP4K PRPF19 PRPF3 PRPF31 PRPF39 PRPF4 PRPF40A PRPF6 PRPF8 PSEN1 PSIP1 PSMA1 PSMA2 PSMA3 PSMA4 PSMA5 PSMA6 PSMA7 PSMA8 PSMB1 PSMB2 PSMB3 PSMB4 PSMB5 PSMB6 PSMB7 PSMB8 PSMC1 PSMC2 PSMC3 PSMC4 PSMC5 PSMC6 PSMD1 PSMD10 PSMD11 PSMD12 PSMD13 PSMD14 PSMD2 PSMD3 PSMD4 PSMD5 PSMD6 PSMD7 PSMD8 PSMD9 PSME1 PSME2 PSME3 PSPC1 PTBP1 PTBP2 PTEN PTGES3 PTGS2 PTK2 PTPA PTPN11 PTPN14 PTTG1 PUF60 PUM3 PURA PURB PWP1 PWP2 PYM1 QKI RACK1 RAD18 RAD21 RAD23A RAD23B RAD50 RAD51 RAD54B RAD54L2 RAD9A RAE1 RAF1 RAI1 RALY RAN RANBP1 RANBP2 RANBP3 RANBP9 RANGAP1 RARA RARS1 RASSF1 RAVER1 RB1 RB1CC1 RBBP4 RBBP5 RBBP6 RBBP7 RBBP8 RBL1 RBL2 RBM10 RBM14 RBM15 RBM17 RBM23 RBM25 RBM28 RBM3 RBM39 RBM4 RBM42 RBM4B RBM8A RBMX RBMXL2 RBX1 RCC1 RCC2 RCHY1 RCOR1 RCOR3 RECQL5 RELA RELB REST RFC1 RFC2 RFC4 RFC5 RHOA RIF1 RING1 RLIM RNF10 RNF11 RNF111 RNF14 RNF146 RNF168 RNF2 RNF20 RNF4 RNF40 RNF7 RNF8 RNMT RNPS1 RORA RPA1 RPA2 RPA3 RPAP1 RPL10L RPL11 RPL23 RPL23A RPL3 RPL35 RPL36 RPL4 RPL5 RPL9 RPLP0 RPN2 RPP30 RPRD2 RPS10 RPS13 RPS14 RPS15 RPS19 RPS2 RPS24 RPS25 RPS27 RPS27A RPS27L RPS3 RPS3A RPS6 RPS6KA1 RPS6KA3 RPS6KA5 RPS6KB1 RPS7 RPS9 RPSA RREB1 RRP12 RRP1B RRS1 RSF1 RSL1D1 RTF1 RUNX1 RUNX1T1 RUNX2 RUNX3 RUVBL1 RUVBL2 RXRA RXRB RYBP RYK S100A7 S100A9 SAE1 SAFB SAFB2 SAMHD1 SAP130 SAP18 SAP30 SAP30BP SARNP SART1 SART3 SATB1 SEC13 SEC24C SENP1 SENP3 SERBP1 SET SETD7 SETDB1 SF1 SF3A1 SF3A2 SF3A3 SF3B1 SF3B2 SF3B3 SF3B4 SFN SFPQ SGK1 SHMT1 SIAH1 SIAH2 SIN3A SIN3B SIRT1 SIRT2 SIRT7 SKI SKIC8 SKIL SKP1 SKP2 SLC25A10 SLTM SLU7 SMAD1 SMAD2 SMAD3 SMAD4 SMAD5 SMAD6 SMAD7 SMAD9 SMARCA1 SMARCA2 SMARCA4 SMARCA5 SMARCAD1 SMARCB1 SMARCC1 SMARCC2 SMARCD1 SMARCD2 SMARCD3 SMARCE1 SMC1A SMC2 SMC3 SMC4 SMCHD1 SMG1 SMN1 SMNDC1 SMU1 SMURF1 SMURF2 SMYD3 SNAI1 SNCA SND1 SNIP1 SNRNP200 SNRNP40 SNRNP70 SNRPA SNRPA1 SNRPB SNRPB2 SNRPC SNRPD1 SNRPD2 SNRPD3 SNRPE SNRPF SNRPG SNRPN SNU13 SNW1 SOCS1 SOD1 SON SOX2 SOX6 SP1 SP100 SP3 SPEN SPOP SPTBN1 SQSTM1 SRA1 SRC SRCAP SREBF1 SREBF2 SREK1 SRF SRP68 SRP72 SRPK1 SRPK2 SRRM1 SRRM2 SRRT SRSF1 SRSF10 SRSF11 SRSF2 SRSF3 SRSF4 SRSF5 SRSF6 SRSF7 SRSF9 SSB SSRP1 STAG1 STAG2 STAT1 STAT3 STAT5A STAT6 STIP1 STK24 STK26 STK3 STK38 STK4 STRAP STRBP STRN3 STUB1 SUB1 SUGT1 SUMO1 SUMO2 SUMO3 SUMO4 SUPT16H SUPT5H SUPT6H SUV39H1 SUZ12 SVIL SYMPK SYNCRIP SYNE1 TADA2A TADA3 TAF1 TAF10 TAF15 TAF1A TAF1B TAF2 TAF5L TAF6 TAF7 TAF9 TAL1 TARDBP TBL1X TBL1XR1 TBP TCEA1 TCERG1 TCF12 TCF3 TCF4 TCF7L2 TCOF1 TDG TDP2 TELO2 TERF1 TERF2 TERF2IP TERT TFAP2A TFAP2C TFAP4 TFCP2 TFDP1 THOC1 THOC2 THOC6 THRA THRAP3 THRB TIA1 TIAL1 TIMELESS TIMM50 TINF2 TJP1 TKT TLE1 TMPO TNFAIP3 TNFRSF1A TNK2 TNPO1 TOE1 TOLLIP TOP1 TOP2A TOP2B TOPBP1 TOPORS TP53 TP53BP1 TP53BP2 TP53RK TP63 TP73 TPR TPT1 TPX2 TRA2A TRA2B TRAF4 TRAF6 TRERF1 TRIB3 TRIM21 TRIM23 TRIM24 TRIM25 TRIM27 TRIM28 TRIM32 TRIM33 TRIM5 TRIM55 TRIM63 TRIP12 TRIP13 TRIP4 TRRAP TSC2 TSC22D1 TSC22D3 TSG101 TSR1 TTN TUBB TUBG1 TUT4 TXN TXNL1 TXNRD1 U2AF1 U2AF2 UBA2 UBA52 UBASH3B UBB UBC UBD UBE2A UBE2B UBE2C UBE2D1 UBE2D2 UBE2D3 UBE2E1 UBE2E3 UBE2I UBE2L3 UBE2N UBE2W UBE3A UBE3C UBE4B UBQLN1 UBQLN2 UBQLN4 UBR4 UBR5 UBTF UBXN1 UBXN6 UCHL1 UCHL3 UCHL5 UFD1 UFM1 UHRF1 UHRF2 UIMC1 UNC45A UPF1 UPF2 UPF3B USF1 USP10 USP11 USP15 USP2 USP21 USP25 USP28 USP37 USP39 USP4 USP7 UTP14A UTP18 UTP20 VBP1 VCP VDR VHL VPS4B VRK1 WAPL WBP4 WDHD1 WDR12 WDR18 WDR26 WDR33 WDR36 WDR43 WDR48 WDR5 WDR77 WDR82 WEE1 WIZ WRN WRNIP1 WWOX WWP1 WWP2 XAB2 XBP1 XIAP XPC XPO1 XPO5 XPO7 XPOT XRCC1 XRCC4 XRCC5 XRCC6 XRN2 YAF2 YAP1 YBX1 YBX3 YEATS4 YLPM1 YTHDC1 YWHAB YWHAZ YY1 YY1AP1 ZBTB16 ZBTB2 ZBTB33 ZBTB7A ZBTB7B ZC3H14 ZC3H18 ZC3HAV1 ZCCHC7 ZCCHC8 ZEB2 ZFP91 ZFR ZHX1 ZMYM2 ZMYM3 ZMYND8 ZNF148 ZNF24 ZNF281 ZNF326 ZNF451 ZNF638 ZNF687 ZRANB2 ZWINT ZYX
